Paper: PMC4185288
Source: Rummagene, which extracts columns of genes from supplementary tables. Genes are given as human symbols even where the study used another organism, and not in the table's order.

Column: v1.xml-TABLE_3-Targetgene
Genes (6): SOCS1 POU2F3 IL10 IL4 IL12A BMI1

Column: v1.xml-TABLE_5-Targetgene
Genes (6): SELL ADCY9 CREB1 SOCS1 PTEN CTLA4
